Paper: PMC7988326
Gene lists read by software from the paper's tables and supplementary files (Rummagene). Names were converted to human gene symbols, whatever the organism studied; row order is not kept.

Column: main.nxml--Gene
Caption: when perturbed by a pathogenic germline variant are associated with elevated TMB (Figure 4A, **Table 1**)  A summary of the associations we found with elevated somatic mutation burden in individual genes using a pan-cancer approachAPCFANCLSLC25A13TP53ERCC3MSH6PMS2
Genes (7): APC, ERCC3, FANCL, MSH6, PMS2, SLC25A13, TP53
